Paper: PMC6733290
Source: Rummagene, which extracts columns of genes from supplementary tables. Genes are given as human symbols even where the study used another organism, and not in the table's order.

Column: main.nxml--Formulation
Caption: measurements, Tg,DSC, as well as the values reported in the literature for these materials (**Table 2**)  Gradient, m, of the linear fit (y=mx+c) for the respective temperature regions as outlined by Shmool and Zeitler (2019) as well as the respective transition temperatures determined based on the terahertz analysis. For all samples three regions were identified using the data analysis routineF1F2F3F4Neat BSASucrose and glycine mixtureF5F6F7
Genes (5): ATP5PF, F2, F3, F5, F7
